Gene lists read by software from the paper's tables and supplementary files (Rummagene). Names were converted to human gene symbols, whatever the organism studied; row order is not kept.

Genes (8): MT-ATP6, MT-ND1, MT-ND2, MT-ND4, MT-ND5, MT-ND6, NR4A2, TNFSF15
Column: genes-14-00912.nxml--Region
Caption: ten were observed in the coding region. The MAFs ranged from 6.97% to 49.09% (**Table 3**)  Point heteroplasmies observed in this studyCRRNR1TVTL1ND1ND2TATYATP6ND4ND5ND6CYB

Paper: PMC10137955
